Paper: PMC4381590
Source: Rummagene, which extracts columns of genes from supplementary tables. Genes are given as human symbols even where the study used another organism, and not in the table's order.

Column: oncotarget-06-221.pdf-1-Gene_Symbol
Genes (19): ACAD11 ACSM3 BAG5 BCR CDC42SE2 CFD CTSW EDC4 FOXO3 HDHD3 HINT3 HSPBAP1 INS MCM3AP MYO9A PRR14 RAB8A RAD17 RAF1
